Paper: PMC6065059
Source: Rummagene, which extracts columns of genes from supplementary tables. Genes are given as human symbols even where the study used another organism, and not in the table's order.

Column: 12014_2018_Article_9201.nxml--Protein
Caption: analyses. We selected 8 proteins and one peptide from each for MicroLC-MS/MS analysis (Table **1**)  Proteins and their specific peptides and fragments used in MS/MS quantification analysisLYZS100A6PROL1TFYWHAZS100A9CST4YWHAE
Genes (8): CST4 LYZ OPRPN S100A6 S100A9 TF YWHAE YWHAZ

Column: 12014_2018_9201_MOESM1_ESM.xlsx-Sheet1-Unnamed_1
Caption: proteins after duplicate check, iTRAQ n = 667, SWATH n = 680, Additional file **1**  Additional File 1. List of all analyzed proteins and the number of peptides used for relative quantitation of each protein
Genes (260): A1BG A2M ABRACL ACTA1 ACTN1 ACTN4 ACTR2 ACTR3 ADH1C ADH7 ADIRF ADSS2 AHCY AHSG AKR1A1 AKR1C1 ALAD ALB ALDH1A1 ALDH1A2 ALDH1A3 ALDH1L1 ALDH3A1 ALDH9A1 ALDOA ANXA1 ANXA3 ANXA5 APEH APOA1 APOA2 APOA4 APOH ARF3 ARHGDIA ARPC3 ASS1 ATIC ATP1A1 ATP1A2 ATP6V1B2 AZGP1 BAG1 BLVRB C3 C4A CALML3 CAP1 CAPNS1 CAPS CAST CCT3 CCT6A CD14 CFB CFH CFL1 CHI3L2 CHMP4B CLIC1 CLU CMPK1 CNDP2 COMT CORO1B CP CPPED1 CRYM CST1 CST2 CST3 CST4 CST5 CSTB DBI DCD DEFA3 DNPEP DSTN EEF1A1 EEF1A2 EEF2 EIF5A EIF6 ENO1 FABP5 FGA FGB FGG FNTA GAPDH GC GDI2 GLOD4 GLRX GPI GSN GSR GSS GSTA2 GSTA3 GSTP1 HEBP2 HP HPX HRG HSP90AA1 HSPA2 HSPA4 HSPA8 HSPB1 HSPG2 IGK IL1RN IQGAP1 ITIH1 IVL JCHAIN KLB KNG1 KPNB1 KRT1 KRT10 KRT13 KRT14 KRT15 KRT16 KRT2 KRT4 KRT5 KRT6B KRT73 KRT9 KYNU LCN1 LCN2 LDHA LGALS3BP LHPP LRG1 LTA4H LTF LXN MDH1 MPO MSN MUC5AC MYH14 MYH2 MYH7 MYH9 MYL12B NAGK NAP1L4 NAPRT NCKAP5L NDRG2 NHERF1 NPEPPS NUCB1 NUCB2 NUDT5 OPRPN ORM1 ORM2 P4HB PARK7 PDCD6IP PDIA3 PEBP1 PFKL PFN1 PGAM1 PGAM2 PGD PGK1 PGM1 PGM2 PIGR PIP PKM PLG PLIN3 PPA1 PPIB PPP1R7 PRDX5 PRDX6 PRSS1 PSMA1 PSMA2 PSMA4 PSMA5 PSMA8 PSMB1 PSMB10 PSMB4 PSMC2 PSME1 PSME2 PTMS PYGB RAB7A RACK1 RARRES1 RHOA RNH1 RNPEP RPLP2 RPS27A S100A11 S100A4 S100A7 S100A9 S100P SCGB1D1 SERPINA1 SERPINB4 SERPINC1 SERPING1 SET SFN SHMT1 SLC4A2 SLPI SOD1 SOD2 SORD TAGLN2 TALDO1 TCN1 TGM2 TIMP1 TKFC TKT TPM3 TPM4 TPT1 TTN TTR TUBA1B TUBA1C TUBB4B TXN TXNRD1 TYMP UBA1 UBC UGP2 VCL VCP VIM VTN WDR1 XDH YWHAE YWHAH YWHAQ YWHAZ ZG16B

Column: 12014_2018_9201_MOESM1_ESM.xlsx-Sheet1-Unnamed_4
Genes (298): A1BG ABHD14B ACO1 ACP1 ACTB ACTG1 ACTN4 ACTR2 ACTR3 ADH1C ADH7 ADIRF ADSS2 AHSG AK1 AKR1C1 ALB ALDH1L1 ALDH3A1 ALDH9A1 ANXA1 ANXA11 ANXA2 ANXA3 ANXA4 ANXA5 APCS APEH APOA2 APOA4 APOB APOBEC3A APOC1 APOC2 APOC3 APOD APOH APRT ARF3 ARF4 ARHGDIA ARPC2 ASAH1 ASS1 ATIC AZGP1 B2M BDH2 BLVRA BLVRB BPNT1 C3 C4BPA C9 CALML5 CALR CALU CAP1 CAPG CAPNS1 CAPS CAPZA1 CAPZA2 CAPZB CASP14 CAST CBR1 CBR3 CCDC6 CCT2 CCT3 CCT6A CCT8 CFB CFI CFL1 CLIC1 CLU CMPK1 CNDP2 COMT COPG1 CORO1B CP CPPED1 CRABP2 CRYM CST1 CST3 CST4 CST5 CSTA CSTB CTSB CTSD CTSG DBI DMBT1 DNAJC3 DNPEP DPP3 DSP DSTN EEF2 EIF5A EML2 ENO1 ESD F2 FABP5 FBP1 FGA FGB FGG FKBP1A FN1 FUCA1 G6PD GAPDH GDI2 GFPT1 GFUS GGCT GLO1 GLOD4 GMDS GOLM1 GPI GPX1 GPX3 GSN GSR GSTP1 GSTT1 GYG1 H1-2 H2AC20 HINT1 HPR HPX HSP90AA1 HSP90AB1 HSP90B1 HSPA4 HSPA8 IDH1 IL1RN IQGAP1 ITIH2 ITIH4 JCHAIN KIF5B KNG1 KPNB1 KPRP KRT16 KRT19 KRT2 KRT4 KRT5 KRT6A KRT6B KRT7 KRT8 KRT9 KYNU LACRT LAP3 LCN1 LGALS3 LGALS3BP LRG1 LTA4H LYZ MB MDH1 MPO MSLN MTAP MUC4 MUC5AC MUCL1 MX1 MYH14 MYL12A NAMPT NANS NAPRT NCCRP1 NDRG2 NHERF1 NIBAN1 NPEPPS NUCB2 OLA1 OPRPN ORM2 OTUB1 P4HB PAFAH1B1 PARK7 PCBP1 PDCD6IP PDIA3 PDLIM1 PDXK PEBP1 PEBP4 PFKL PFN1 PGD PGLS PGLYRP2 PGM2 PHGDH PIGR PIP PKM PLG PLTP PMM2 PPIA PPP1CB PPP1R7 PPP2R1A PPP2R2A PRDX1 PRDX5 PRDX6 PRR4 PSAP PSMA1 PSMA3 PSMA4 PSMA5 PSMA6 PSME1 PTGR1 PYGB PYGL QSOX1 RAB11B RAB1B RAB27B RAB2A RARRES1 RNH1 RNPEP RPLP2 S100A4 S100A7 S100A8 SCGB2A1 SCGB2A2 SCIN SCRN1 SDF4 SELENBP1 SERPINA1 SERPINA3 SERPINA6 SERPINB1 SERPINB3 SERPINB4 SERPINB5 SERPINB6 SERPINC1 SERPINF1 SERPING1 SERPINI1 SFN SLPI SOD1 SORD ST13 STIP1 STOM TACSTD2 TALDO1 TGM2 TKT TPT1 TXN TYMP UBA1 UBE2L3 UGP2 USP5 WDR1 WFDC2 XPNPEP1 YWHAB YWHAE YWHAG YWHAH YWHAQ YWHAZ ZG16B
